Paper: PMC5750222
Gene lists read by software from the paper's tables and supplementary files (Rummagene). Names were converted to human gene symbols, whatever the organism studied; row order is not kept.

Column: 41467_2017_2441_MOESM25_ESM.xlsx-Summary_Results-human_homolog
Caption: repair from www.pombase.org and queried them against the Pseudogymnoascus proteomes using BLAST (Supplementary Data **22**)  Supplementary Data 22
Genes (9): ERCC1, ERCC2, ERCC3, ERCC4, ERCC5, RPA1, RPA2, XPA, XPC
